Gene lists read by software from the paper's tables and supplementary files (Rummagene). Names were converted to human gene symbols, whatever the organism studied; row order is not kept.

Genes (12): FOXO1 FOXO3 FKBP5 BCAT2 TRIM63 MAP1LC3A BNIP3 DDIT4 KLF15 SLC2A4 FOXO4 GAPDH
Column: 13018_2017_656_MOESM2_ESM.docx-1-Name
Caption: study [8]. Total protein of cell lysates was extracted and equal protein amount of **2**  Antibodies list used for Western blot. Table S2. Oligonucleotides list used for real-time PCR. (DOCX 14 kb)

Paper: PMC5648506
